Paper: PMC3197717
Gene lists read by software from the paper's tables and supplementary files (Rummagene). Names were converted to human gene symbols, whatever the organism studied; row order is not kept.

Column: v1.xml-Table_1-Genesymbol
Genes (5): LYN, CD3E, TOX, BCL2L1, HSP90B1
